Paper: PMC9636203
Gene lists read by software from the paper's tables and supplementary files (Rummagene). Names were converted to human gene symbols, whatever the organism studied; row order is not kept.

Column: 41598_2022_21148_MOESM3_ESM.xlsx-Influence_Score_Clustering-Unnamed_1
Caption: that show similar temporal importance across the erythroid differentiation (Fig. 3c and Supplementary Table **S2**)  Supplementary Information 3
Genes (169): WT1, ETV4, CREB3L1, ZNF324, GATA2, NFE2, CREB3L2, TFDP2, ZNF589, IRF1, ZKSCAN1, IRF3, RREB1, CIC, MYPOP, HIVEP1, MYC, MEF2B, ATF4, THAP11, NFYC, LYL1, SOX12, E4F1, RARA, CREB3L4, ERF, HES1, ATF3, ZNF317, IRF9, YY1, ZNF263, MEF2D, GRHL1, CTCFL, E2F2, TCF3, ATF6, GFI1B, ZNF146, IKZF4, DDIT3, NFATC1, KLF1, TGIF1, NR1D1, ARNT, STAT5B, EPAS1, TFE3, HBP1, STAT3, RELA, ELF4, PRDM4, CEBPB, UBP1, HOXB9, E2F7, ZNF282, TBX15, ZNF431, CREM, SREBF2, ZNF554, KLF6, STAT2, ZSCAN22, MLXIPL, NFE2L1, HAND2, DLX2, TEAD4, FOXJ3, NFIX, FOXL2, ISL2, ZNF8, SIX5, ATF5, CDC5L, NFATC2, CEBPD, SP4, ELK1, ZKSCAN3, MYBL2, PPARD, FOXA3, FOXK2, NFAT5, NR3C1, HMX3, NR2F2, ZNF628, E2F1, USF1, NFIC, ZNF35, HSF1, CREB1, ZNF384, CUX1, TFAP4, HES4, ELK4, ZBTB16, RFX7, SP6, NFE2L2, SP3, TBX1, KLF16, ATF1, SPI1, STAT1, BCL6, OTX1, NR2C2, SP2, TP53, TCFL5, JDP2, USF2, IRF7, ZNF524, KLF3, CTCF, NFIA, RFX3, ZBTB48, LHX6, HIF1A, ZBTB17, E2F3, FOXM1, NFYA, ENO1, MGA, KLF11, RXRA, MYB, NRF1, RUNX1, TCF12, E2F6, TFDP1, NFKB2, PITX1, MEIS2, MAZ, SOX5, TAL1, FOXP4, NFATC3, ZNF143, MAX, DLX1, KLF10, MLXIP, TCF7, CREB3, PBX3, THRA, ESRRA, GATA1, XBP1, THRB

Column: 41598_2022_21148_MOESM2_ESM.xlsx-Figure_2_TF_prediction-Table_S1_Summary_of_TFs_predicted_by_ANANSE-CAGE
Caption: TFAP2A, and MYC were amongst the top predicted TFs, confirming our predictions (Supplementary Table **S1**)  Supplementary Information 2
Genes (157): HINFP, E2F1, RREB1, HIVEP3, ATF6, PPARD, ZFP3, FOXN3, MITF, ZNF41, REST, IRF8, ZNF219, ARNT, NFKB2, IRF7, PPARA, STAT5A, CREB3L2, PATZ1, TCF12, FOXK1, BCL11A, ATF3, SPI1, NFE2L2, CREB5, MEF2C, BATF, SREBF1, MGA, ZNF263, ZNF467, POU2F1, DBP, E2F4, NR1H2, ZBTB1, RXRA, PPARG, MYBL2, NR3C1, ELF4, IRF5, TGIF2, RBPJ, TFEC, GTF2I, IRF9, RELB, NFATC1, IRF1, ZNF331, FLI1, ZBTB48, GABPA, STAT6, KLF6, KLF16, CREB1, ZKSCAN4, FOXO4, ETV6, TFCP2, RFX3, CEBPB, ZNF691, PRDM1, HIVEP1, CREB3L4, SP3, ZNF136, MAX, ESRRA, E2F3, ZBTB14, SP1, NFYA, NFKB1, MAFK, STAT3, LYL1, MAFB, SNAI3, IRF2, MEF2A, ZNF148, ZBTB7B, EGR2, SP100, ZNF589, SP4, TBX19, JUNB, KLF13, CEBPA, FOS, RFX5, ZNF76, USF1, MAF, USF2, E4F1, MTF1, MSC, ETV5, NR1H3, CDC5L, SP110, FOXN2, ELF1, JUN, ZBTB7A, ETS2, HLX, POU2F2, KLF9, NR4A3, BACH1, REL, BHLHE40, IKZF1, VDR, NRF1, SREBF2, MAFG, BMAL2, TFEB, SOX13, ZNF524, FOXO3, ZKSCAN3, RFX7, KLF11, ATF7, FOXK2, NFYC, MLX, CREBZF, BHLHE41, NFIA, ZBTB33, AHR, HOMEZ, THAP11, IRF3, CTCF, YY1, ZNF24, SMAD2, CREM, NFATC3, MAFF, ZBTB17, ZNF143, PBX3, BCL6

Column: 41598_2022_21148_MOESM2_ESM.xlsx-Figure_2_TF_prediction-Unnamed_4
Caption: TFAP2A, and MYC were amongst the top predicted TFs, confirming our predictions (Supplementary Table **S1**)  Supplementary Information 2
Genes (156): E2F4, TFDP2, FOXL2, SP6, KLF13, ZNF282, HOXA9, ZNF8, ETV5, TCF3, TFAP2C, BMAL2, MAFK, IRF7, RELA, ZNF121, ZBTB14, FOXQ1, ETV2, E4F1, TFCP2L1, ZNF691, TFE3, TFDP1, YY1, BMAL1, MAX, CEBPB, NFYA, MAF, TBX19, VDR, ZNF76, RXRA, ATF3, FOXK1, KLF4, KLF7, FOXK2, STAT6, ZNF35, RFX7, NFIA, ETV3, HOMEZ, MAFB, ZNF263, POU2F2, JUNB, MNT, E2F7, FOSL1, NR1H3, NR2F6, CTCF, EGR1, OVOL1, RFX2, KLF8, RELB, MYC, CEBPG, GATA3, NPAS2, E2F3, CREB5, NFYC, GRHL2, SOX4, BCL11A, PPARD, BACH1, ZBTB17, IRF6, NFKB1, FOXP4, HOXC13, RUNX1, RFX5, ZBTB7B, TFCP2, SNAI2, SOX12, KLF16, HES1, HSF1, SOX13, USF2, ZNF502, KLF11, ELF1, POU2F1, ZNF628, ZBTB7A, JUND, ZNF274, TGIF1, IRX2, SOX7, NR1D1, E2F1, NFIB, CEBPA, MYPOP, ATF4, NFATC1, EHF, NFKB2, TCFL5, ELK4, ETS2, FOXC1, BCL11B, MAZ, ZNF524, FOXE1, KLF5, MYBL2, ZFX, ESRRA, SOX15, SREBF1, TFAP4, GMEB2, KLF6, NR1H2, IRF3, ZNF219, MAFF, JUN, SOX9, KLF3, FOS, TFAP2A, ELK3, XBP1, HES2, SRF, RFX1, FOXN2, MAFG, HOXA1, ZBTB33, ETV4, RREB1, ERF, NRF1, PRDM1, MLX, SREBF2, IRX4, TP63, BHLHE40, TP53, ZNF770, ENO1

Column: 41598_2022_21148_MOESM2_ESM.xlsx-Figure_2_TF_prediction-Unnamed_8
Caption: TFAP2A, and MYC were amongst the top predicted TFs, confirming our predictions (Supplementary Table **S1**)  Supplementary Information 2
Genes (152): FOXO1, CTCF, GLI2, POU3F2, FOXN3, HSF2, CREB5, SOX9, MAZ, PKNOX2, FOXO3, MEF2C, ZKSCAN3, SREBF1, TEAD2, ZBTB17, TBX19, RUNX2, SREBF2, E2F7, MGA, CREM, SOX8, E2F5, ZNF121, USF1, PBX1, TGIF2, FOXK2, KLF12, NFIA, SOX11, RFX7, FOXK1, FOS, JUN, IRF7, FOSL1, FOXM1, ZIC5, ZIC1, NFYA, NPAS3, NR1H3, MAF, PPARA, SOX3, SIX4, TFAP2C, BCL11A, CDC5L, SOX2, ZNF423, NR2F6, E2F3, RFX1, KLF13, PBX3, E2F4, PAX8, VEZF1, SOX12, PRDM16, THAP11, TP53, ZNF76, SRF, ZNF85, SMAD1, NFYC, MYBL2, TFCP2, PAX6, FOXG1, HES4, STAT3, MEIS2, IRF3, NRF1, SOX13, ZBTB33, GTF2I, RFX5, TCF3, E2F2, E4F1, HES1, ZNF418, TCF4, ETV5, ETV1, SMAD2, ATF3, SOX1, NR2F1, SP8, UBP1, SOX4, HINFP, RFX4, ZBTB14, FOXS1, SP3, SP4, NR2C2, REST, SOX21, MAFG, NFIB, E2F1, MYBL1, GLIS3, TFDP1, RFX3, NFATC3, HEY1, FOXP4, FOXJ3, PATZ1, TFDP2, NR2C1, KLF5, GLI3, TCF12, SOX7, ZNF24, ARX, SOX5, ZFP3, LHX2, ZIC2, BMAL2, SP1, GMEB2, TFAP4, OTX1, ZNF354C, ETV4, ZKSCAN4, HIVEP3, BHLHE40, CREB1, PBX4, CREBZF, ZNF436, FOXC2, RARB, ZNF691, NR2E1, SMAD4, POU2F1, ZNF136

Column: 41598_2022_21148_MOESM2_ESM.xlsx-Figure_2_TF_prediction-Unnamed_12
Caption: TFAP2A, and MYC were amongst the top predicted TFs, confirming our predictions (Supplementary Table **S1**)  Supplementary Information 2
Genes (147): FOXI3, ZBTB48, GABPA, MAFK, GLI2, IRX2, TFCP2, SOX11, SOX15, MEF2C, PRDM14, TCFL5, RFX7, E2F7, REST, ZNF232, MEF2A, MYBL2, ZNF708, MYCN, ZNF143, ZNF431, FOXN2, SMAD2, FOXN3, TP53, E4F1, NR2C2, ZFP42, ZNF691, THAP11, FOXO4, MAZ, ZIC3, FOXO1, SOX8, USF2, NR4A1, ZBTB33, NRF1, PKNOX1, TEAD4, HINFP, MGA, NFYA, FOXG1, TCF7, ZKSCAN1, ZNF24, HAND1, RBPJ, NFATC3, NR2F1, TCF3, BHLHE41, TFAP2C, ZBTB14, POU5F1B, TGIF1, ZNF589, ZNF770, ZBTB17, FOXO3, TGIF2, NANOG, TCF7L1, POU3F1, THRA, TEF, ETV1, ATF3, ZFP3, USF1, BHLHE40, POU3F4, MEOX2, ZNF140, NFYC, MAFB, ELF3, HES1, RORA, OTX2, SMAD4, CREBZF, SIX4, ETS2, RFX3, ZNF76, SOX2, MYC, POU2F3, BMAL2, ZSCAN10, NR2F6, ZNF263, GTF2I, ZNF134, ZNF146, MAF, ETV4, ZNF8, TCF7L2, SALL4, ESRRA, POU2F1, TFE3, SOX9, RFX1, SPIB, E2F1, KLF9, PBX1, ZNF282, FOS, SP2, CTCF, CREM, GRHL2, MAFG, SOX13, NFAT5, BCL11A, GATA3, TFDP2, KLF16, ZNF85, PBX3, DBP, E2F3, RARB, CREB5, CREB3L4, SP4, BBX, ZNF136, OLIG1, IRF3, CEBPA, SOX4, SREBF2, IRF7, ZNF423, FOXH1, ZNF121, CREB1, NR2C1

Column: 41598_2022_21148_MOESM2_ESM.xlsx-Figure_2_TF_prediction-Unnamed_16
Caption: TFAP2A, and MYC were amongst the top predicted TFs, confirming our predictions (Supplementary Table **S1**)  Supplementary Information 2
Genes (174): ESRRA, ARNT, TFCP2, ZNF76, CEBPB, MYC, TCF12, JUN, ZNF24, RARA, NR1H3, SOX5, NFIC, BHLHA15, MLXIPL, MLXIP, STAT3, IRF2, AHR, NR2F1, FOXO1, ZBTB48, GMEB2, KLF6, FOXA2, SP3, SP4, FOXO3, NR2C1, ONECUT2, MLX, IRF1, REST, TGIF2, KLF11, IRF7, NFAT5, RFX3, JUND, NR1H4, GATA6, CEBPD, CREBZF, ETS2, ZNF274, MAFG, MAFK, EGR1, NPAS2, HINFP, JUNB, MAF, SREBF1, NR1D1, ZKSCAN1, ZBTB7B, NFIL3, FOXK2, FOSB, ZNF331, NR4A1, CREM, ATF3, TBX3, ZNF691, MEF2A, NR5A2, SP110, CEBPA, STAT5B, ATF6, BMAL2, FOXP2, PBX3, NFYA, SIX5, PPARA, NFATC2, MNT, BCL6, GLIS3, KLF15, FOXP1, USF1, ZBTB17, HIVEP1, ESR1, FOXA1, ZNF708, PROX1, ETV1, HAND2, POU2F1, HNF4A, ZBTB16, TFDP2, ZNF652, YY1, RARB, SREBF2, RORC, CTCF, HNF4G, NR2C2, HES1, RREB1, NR2F6, NFIA, ZNF121, MEF2C, SOX13, ATF5, NFIB, NFYC, XBP1, EPAS1, KLF4, FOXP4, ONECUT1, FOXN2, ELF2, IRF8, IRF3, SP2, E4F1, NR1I3, CUX2, ELK4, CREB3L3, MZF1, ZNF784, IRF6, THRB, ZNF384, ZNF263, NFKB1, STAT6, MAFB, CDC5L, GTF2I, RXRA, FOXN3, KLF3, SP100, CREB5, NRF1, CEBPG, BHLHE40, NR1H2, CREB3L4, NFATC1, AR, FOS, ELF3, KLF13, NR2F2, ZBTB33, USF2, NFATC3, KLF12, GATA4, KLF9, RORA, BACH2, ZNF75A, TCF7L2, HLF, ETV6, TEF, MAFF, FOXA3, SMAD1, ZNF8, BMAL1

Column: 41598_2022_21148_MOESM2_ESM.xlsx-Figure_3_TF_prediction-TF_prediction_results_erythroid_differentiation
Caption: TFAP2A, and MYC were amongst the top predicted TFs, confirming our predictions (Supplementary Table **S1**)  Supplementary Information 2
Genes (92): TP53, TEAD4, PITX1, ZNF384, ARNT, NFAT5, E2F3, IRF3, NFATC1, CREB3, ATF5, TCFL5, TFDP1, NFIC, PPARD, STAT1, CREB1, ESRRA, NFE2L2, NR1D1, FOXM1, HSF1, ZNF282, ZBTB17, SOX5, TFDP2, ZNF263, HAND2, CTCFL, FOXJ3, MAZ, E2F2, HIVEP1, MYPOP, RFX7, CDC5L, NFATC3, TCF7, FOXP4, ZNF317, CREM, MYBL2, ZSCAN22, ZNF146, ZNF143, YY1, RXRA, TAL1, ZNF628, ZBTB16, PRDM4, RFX3, HIF1A, NR2F2, E4F1, SP2, SP6, LHX6, NR2C2, NRF1, KLF16, ENO1, E2F6, STAT5B, THRB, MYB, ATF6, ERF, E2F1, ETV4, TCF12, CREB3L4, IRF1, WT1, TCF3, ELK1, ZNF431, CTCF, USF1, THAP11, CIC, ATF1, ELF4, E2F7, MLXIP, NFYA, ZNF8, RELA, UBP1, IRF7, STAT2, ZNF35

Column: 41598_2022_21148_MOESM2_ESM.xlsx-Figure_3_TF_prediction-Unnamed_4
Caption: TFAP2A, and MYC were amongst the top predicted TFs, confirming our predictions (Supplementary Table **S1**)  Supplementary Information 2
Genes (40): RUNX1, TAL1, TCF3, MYC, HOXB9, HSF1, NR2F2, KLF1, CEBPB, TBX1, RELA, ETV4, ESRRA, ATF5, MYB, MLXIP, GATA1, E4F1, STAT3, DDIT3, GFI1B, NFE2, SREBF2, ZNF8, USF2, KLF16, STAT5B, CREB3L1, GATA2, FOXK2, ATF4, CREB3L2, PITX1, XBP1, ENO1, MAZ, ZBTB48, ELK1, ZNF282, NFIC

Column: 41598_2022_21148_MOESM2_ESM.xlsx-Figure_3_TF_prediction-Unnamed_8
Caption: TFAP2A, and MYC were amongst the top predicted TFs, confirming our predictions (Supplementary Table **S1**)  Supplementary Information 2
Genes (140): RELA, ETV4, ZBTB17, TP53, TAL1, ISL2, KLF10, THRA, IRF9, HES4, TBX15, DLX1, ATF3, ZNF628, MEIS2, CTCFL, HBP1, FOXA3, MEF2D, FOXK2, E4F1, NFIX, NFATC1, IRF3, EPAS1, GRHL1, CEBPD, SPI1, HAND2, IRF1, ATF1, ZKSCAN1, ELK1, BCL6, TBX1, RARA, SREBF2, KLF11, XBP1, KLF3, E2F6, NFE2, MGA, SP3, ATF6, ATF5, LYL1, ZNF554, TFAP4, PITX1, TCFL5, CEBPB, MLXIP, JDP2, ELF4, RFX7, NR2C2, E2F1, MYPOP, MYB, MLXIPL, FOXL2, DLX2, ZNF589, NFIA, SP6, SP2, PPARD, IKZF4, MAZ, HSF1, WT1, RREB1, NFIC, IRF7, RXRA, NFKB2, ZBTB48, TCF3, ZNF282, ZNF324, STAT5B, SIX5, TFDP2, CUX1, STAT3, GFI1B, KLF16, YY1, ZNF384, NFE2L1, NFE2L2, TFE3, ERF, PBX3, DDIT3, ZNF524, ARNT, NFAT5, NFYC, TEAD4, MYBL2, KLF1, FOXM1, TCF12, THRB, ESRRA, ELK4, HMX3, KLF6, USF2, ATF4, PRDM4, SOX12, HES1, MYC, ZKSCAN3, GATA1, THAP11, E2F2, FOXP4, OTX1, TGIF1, RUNX1, CREB1, FOXJ3, MEF2B, NR3C1, CREB3, NR2F2, ZNF8, MAX, HOXB9, E2F7, CREB3L2, NFATC2, SOX5, SP4, ZNF431, NRF1

Column: 41598_2022_21148_MOESM2_ESM.xlsx-Figure_4_TF_prediction-TF_prediction_results_myeloid_differentiation_and_THP-1_immortalisation
Caption: TFAP2A, and MYC were amongst the top predicted TFs, confirming our predictions (Supplementary Table **S1**)  Supplementary Information 2
Genes (119): RXRA, CDC5L, HLX, E2F1, NFE2L2, NFE2, ETS2, KLF11, THAP1, ZNF282, RARA, ATF4, BMAL1, ETV5, CLOCK, ELK3, SPI1, SP1, MEF2C, HIVEP3, FOXJ3, ZNF490, NR1H2, IRF2, MAX, KLF6, FOXP1, KLF4, BACH1, REST, STAT6, RUNX3, E2F3, MAZ, KLF3, KLF10, STAT3, SP4, NR3C1, PPARA, TFDP2, HOMEZ, ARNT, NR2C2, SP3, ETV6, FOXN2, NFYC, CREB3L2, TGIF1, HMX2, ASCL2, ZNF524, ELF4, JUN, OTX1, ATF7, JUND, HMX3, VEZF1, ATF5, SP9, GTF2I, RUNX2, EGR1, SMAD4, ERF, IRF1, PPARD, GFI1, ZKSCAN1, NFATC3, SPIB, SMAD2, UBP1, PPARG, JUNB, SOX4, ZNF281, CEBPA, GATA2, FOS, FOXK1, BHLHE22, PBX3, FOXO1, MEF2A, FOXN3, ZNF143, FOXE1, TEF, FOXP4, DLX3, RELA, YY1, ATF6, CEBPG, FOXO3, THAP11, IKZF1, ELK4, NFIL3, STAT1, ETV3, ENO1, MYBL2, CREM, FOSL2, ETV1, ETS1, NFKB1, BCL11A, FLI1, HOXA9, TFEB, FOXM1, CTCF, CREB3, AHR

Column: 41598_2022_21148_MOESM2_ESM.xlsx-Figure_4_TF_prediction-Unnamed_4
Caption: TFAP2A, and MYC were amongst the top predicted TFs, confirming our predictions (Supplementary Table **S1**)  Supplementary Information 2
Genes (144): ZFP3, ALX4, ATF3, TCF4, TFCP2, ZNF263, PAX5, MYPOP, ZNF76, DDIT3, ESRRA, MAFG, MAFK, SRF, HOXB4, RREB1, AHRR, RBPJ, LYL1, NFYA, CREB1, FOXP2, ZNF768, ALX1, NFATC2, ZNF148, ZNF431, XBP1, HIF1A, TWIST1, CUX1, IRF8, ZNF384, ZFX, E2F8, BMAL2, SMAD3, E2F6, FOSL1, HOXA11, ZBTB14, SMAD1, E2F4, PATZ1, HNF4G, RUNX1, ZNF140, TFDP1, NR1H3, MYC, PRDM1, ZEB1, IRF5, CREBZF, TCFL5, FEV, FOXD1, OLIG1, ELF1, SREBF2, ZNF121, ZNF75A, KLF16, IRF3, NRF1, TGIF2, SIX5, ATF2, ETV2, TCF3, REL, SREBF1, TFE3, MXI1, HINFP, MGA, RFX2, USF2, CEBPB, TBX20, ZNF274, HOXA13, SIX2, ISL2, ZBTB7A, TBX3, RFX5, E4F1, PKNOX1, TP73, NFIC, HSF2, KLF9, RFX8, TBX1, EPAS1, GZF1, ZNF136, USF1, GMEB2, ONECUT2, ZNF691, IKZF4, NFE2L1, SOX13, CEBPD, MEF2D, OSR2, BATF, MLX, STAT2, ZBTB7B, DMRTA2, ZBTB17, ZNF547, TBX18, E2F7, MSX2, GABPA, ZBTB48, FOXL2, SHOX2, NFYB, TFAP4, SP2, ZFY, TFEC, MYB, ZNF586, MEIS2, KLF7, NR2F6, ELF2, IRX3, TCF12, NR2C1, ZNF24, BARX1, POU2F1, ZNF146, FOXK2, ZBTB33, ZNF8, LHX2

Column: 41598_2022_21148_MOESM2_ESM.xlsx-Figure_5_TF_prediction-TF_prediction_results_in_primary-_and_cell_line-associated_ML-AF9_MLL-AF9_AML_and_primary_CD14_monocytes
Caption: TFAP2A, and MYC were amongst the top predicted TFs, confirming our predictions (Supplementary Table **S1**)  Supplementary Information 2
Genes (176): NRF1, NFE2L1, ELK1, TP53, KLF6, EGR1, RUNX2, DDIT3, CREB3L2, RREB1, ATF2, SREBF2, NR4A1, TCF7L2, MAFB, KLF3, HOXA9, PBX4, MEIS1, HBP1, SP100, ELF1, KLF7, ATF3, CEBPD, STAT5B, GATA2, HIF1A, ELK4, ETV6, CTCF, SP2, KLF2, ASCL2, ZNF282, SPI1, CREM, CREBZF, JDP2, TGIF1, HOXA7, ZNF384, TCF7, SOX4, CREB5, ZBTB4, NR4A2, FOSL1, LYL1, KLF9, NFATC3, NFATC2, ZBTB16, NFYB, REL, TGIF2, ATF4, RARA, NFE2, CREB1, SREBF1, POU2F1, E4F1, RFX7, STAT6, FOXJ2, CEBPB, NFATC1, NFIL3, CREB3L4, MEF2C, ZNF143, BACH1, PBX3, RUNX1, CUX1, ZBTB17, ZNF140, MEF2A, ZNF24, TFDP2, IRF1, HOXA11, ATF1, XBP1, FLI1, NFE2L2, ARNT, MAFF, NFKB1, NR2C2, ETS1, KLF5, ETS2, ELF4, RFX8, ZNF281, NR3C1, BHLHE40, IRF3, FOS, STAT5A, SMAD3, STAT3, RFX3, RELA, ERG, GTF2I, TBX19, RARG, ZNF136, JUND, NR1H2, KLF10, FOSL2, MAX, MECOM, ZFX, FOXN3, SP4, PKNOX1, RELB, NR2C1, USF2, BCL6, IKZF1, ELF2, BCL11A, ZNF35, CEBPE, E2F3, RFX1, IRF9, MZF1, KLF4, ATF7, JUNB, TCF12, FOXP1, RORA, TFE3, MTF1, KLF13, SP3, FOXO3, SMAD4, FOXO1, GABPA, SP1, REST, ZNF274, ZKSCAN1, MNT, IRF2, FOSB, ZNF350, E2F5, ZEB1, STAT2, ZSCAN26, ZKSCAN3, IRF7, ZNF148, MAFK, JUN, ATF6, HES1, ZKSCAN4, ETV3, RFX2, IKZF2, FOXN2, NFKB2, AHR, ELK3, TFCP2

Column: 41598_2022_21148_MOESM2_ESM.xlsx-Figure_5_TF_prediction-Unnamed_4
Caption: TFAP2A, and MYC were amongst the top predicted TFs, confirming our predictions (Supplementary Table **S1**)  Supplementary Information 2
Genes (118): BATF, STAT1, NR1H3, CEBPA, ZNF547, CEBPG, FOXE1, PPARD, ONECUT2, FOXP2, ETV5, KLF11, ENO1, ZBTB48, MYPOP, SRF, UBP1, THAP1, HSF1, CDC5L, E2F8, TFDP1, ESRRA, DMRTA2, NFYC, HSF2, MLX, GFI1, BARX1, PATZ1, HNF4G, IRF5, TBX18, MAFG, ALX1, HMX3, TCF3, ERF, FOXP4, ZNF146, E2F4, ETV2, SPIB, CREB3, IRX3, FOXM1, ALX4, ZBTB7A, HOXB13, ZNF263, FEV, ZNF85, NR2F6, FOXJ3, YY1, HIVEP3, MYBL1, MYB, VDR, SMAD2, IRF8, BHLHE22, AHRR, ZBTB14, ZBTB33, KLF16, ZNF691, HOXA13, MAZ, ATF5, E2F7, MEIS2, E2F1, PAX5, TBX1, NFYA, CLOCK, SHOX2, USF1, SOX13, FOXK2, FOXK1, EPAS1, ZNF324, E2F2, TWIST1, DBP, HOXB4, MEF2D, SIX5, MXI1, GMEB2, RXRA, HMX2, ZNF121, RBPJ, RFX5, NFIC, TCFL5, THAP11, FOXL2, TEF, HINFP, SP9, ZNF75A, AR, TP73, MGA, RUNX3, ZNF76, MYC, OTX1, SOX7, HOMEZ, E2F6, OSR2, MYBL2, ZNF8

Column: 41598_2022_21148_MOESM2_ESM.xlsx-Figure_5_TF_prediction-Unnamed_8
Caption: TFAP2A, and MYC were amongst the top predicted TFs, confirming our predictions (Supplementary Table **S1**)  Supplementary Information 2
Genes (78): ELF2, MYB, SMAD2, TFDP2, MGA, ATF1, IRF5, TFCP2, ZNF586, NFYB, GATA2, LYL1, ZFP3, E2F1, ZNF148, BATF, HINFP, RFX5, STAT5A, HOXA7, CREBZF, E2F6, MEIS1, EGR1, ASCL2, CEBPE, MECOM, ZBTB33, CEBPA, HOXA5, POU2F1, MZF1, NFE2L1, GFI1, ERG, MYBL2, ZBTB16, NFE2, GABPA, FOXJ2, SREBF2, ZNF263, SRF, TP53, ZNF76, ZNF282, SP1, THAP1, ATF6, NFATC3, ZNF274, JUN, E2F4, ZNF547, ZNF140, E2F2, ENO1, ZNF121, HOXA9, IRF3, ATF2, SMAD4, NPAS1, SOX4, ATF7, ZNF333, CEBPG, TBX1, E2F5, ZNF24, PBX3, MYCN, ARNT, RUNX2, PKNOX1, MEF2C, GTF2I, CREB3L2

Column: 41598_2022_21148_MOESM2_ESM.xlsx-Figure_5_TF_prediction-Unnamed_12
Caption: TFAP2A, and MYC were amongst the top predicted TFs, confirming our predictions (Supplementary Table **S1**)  Supplementary Information 2
Genes (197): KLF9, NRL, HIC1, HIF1A, RBPJ, STAT5B, STAT4, KLF7, ELF4, KLF6, IKZF3, NR1D2, FOXJ3, ETS2, FOSB, SPI1, KLF2, MEF2A, ZNF350, HES4, FOXP4, ARNT2, KLF11, KLF13, ZNF143, SP4, RFX3, IRF8, FOXK2, IRF2, MAFF, BACH2, BCL11B, ZNF384, RFX2, MAFK, PRDM16, ZKSCAN1, MTF1, SNAI1, MNT, SP3, TGIF2, MXI1, MAF, EGR3, HIVEP2, NFATC1, RARG, RELB, KLF3, E2F7, RELA, ATF5, BCL6, NFYA, FLI1, PBX4, PATZ1, DBP, RXRA, BHLHE40, FOXO1, RUNX3, RUNX1, EGR2, NFIC, ZBTB17, ESRRA, ZEB1, IRF9, TCF7, CTCF, CREM, ELK1, MLX, POU2F2, ETV6, RREB1, ZBTB7A, NR1D1, NFE2L2, E2F3, ELK3, HBP1, NFATC2, NFKB2, CDC5L, JUND, CEBPD, HES1, NR4A1, PPARD, TBX21, IKZF1, SMAD1, VDR, CREB5, TBX19, LEF1, PRDM1, JUNB, OLIG1, NFYC, NFIL3, ZNF467, SOX7, FOSL2, STAT6, ZNF317, IRF4, NFKB1, ATF3, MAFB, SP2, CREB1, ATF4, DDIT3, IRF1, STAT1, MAZ, MYC, TFEC, NR4A2, VEZF1, SP100, ELK4, TFEB, HIVEP1, ZBTB7B, KLF16, JDP2, USF1, TCF3, RFX8, ETS1, EBF1, ERF, MEF2D, STAT3, ETV3, FOXK1, IRF7, MAFG, MAX, KLF10, RARA, MYPOP, NR1H2, TFE3, REST, AHR, NR3C1, TEF, KLF12, USF2, GATA3, KLF5, YY1, NR2C2, ZNF331, ZBTB1, MITF, NFAT5, NR4A3, TCF12, FOXN2, TFDP1, BACH1, FOXO3, FOS, SREBF1, BCL11A, STAT2, TCF7L2, ZNF281, FOXN3, E4F1, CEBPB, BMAL1, HSF1, FOSL1, FOXP1, XBP1, ZNF8, REL, HIVEP3, ELF1, BATF3, GMEB2, CUX1, MSC, SMAD3, RORA, NRF1, KLF4, TGIF1
